Paper: PMC2988108
Gene lists read by software from the paper's tables and supplementary files (Rummagene). Names were converted to human gene symbols, whatever the organism studied; row order is not kept.

Column: v1.xml-Table_1-Gene_symbol
Genes (10): ATF3, AFF3, AKR1C2, NQO1, SH3BGRL, GPX8, RBM4B, TCIM, LAMA3, VAMP5

Column: v1.xml-Table_2-Symbol
Genes (96): NQO1, KIF2C, VAMP5, AKR1C2, GGH, PBK, DEPDC1B, CCNA2, NUDT1, CEP55, CDCA5, AIF1L, KIF14, KIF11, CDC20, HJURP, MCM7, CENPA, AURKA, KIFC1, PRR11, DENND1A, KIF23, SH3BGRL, FEN1, TRIP13, MAD2L1, CDKN3, CCNB2, HMGB2, POLE2, GPX8, TK1, TTK, TPX2, RACGAP1, NCAPG2, TCIM, GMNN, CDCA8, MCM3, CDCA7, LMNB1, ASPM, STMN1, LAMA3, ZWINT, PCLAF, RBM4B, NEK2, TROAP, SACK1D, UNG, PIMREG, CTSV, CDC45, AURKB, UHRF1, SPC25, MCM2, ATF3, NUSAP1, NMU, LYAR, COQ2, FBXO5, MCM10, TOP2A, FOXM1, CCNB1, LMNB2, FBXO38, ASF1B, BUB1, CDCA3, BIRC5, RMI2, MND1, POC1A, PCNA, DLGAP5, OIP5, MELK, TACC3, PRC1, PSRC1, E2F2, TIMELESS, KIF20A, NDC80, CNTNAP2, AFF3, CDC25C, HMMR, CENPE, KIF4A
